Paper: PMC10171517
Gene lists read by software from the paper's tables and supplementary files (Rummagene). Names were converted to human gene symbols, whatever the organism studied; row order is not kept.

Column: FSN3-11-2298.nxml--Extract
Caption: ranked as follows: FA > pCA > DiFA > CA; data presented in Table **7**  Hydroxycinnamic acid contents in HA and HE extracts expressed as μg/mg extract and μg FA‐Eq/ mg extract ± SDHA1HA2HA3HE1HE2HE3HE4HE5HE6
Genes (5): ADGRG2, CD52, KRT31, NPC2, WFDC2
